Paper: PMC8639469
Source: Rummagene, which extracts columns of genes from supplementary tables. Genes are given as human symbols even where the study used another organism, and not in the table's order.

Column: mmc4.xlsx-Sheet1-Table_S2_The_list_of_target_genes_prediction_of_miR-29b-1-5p_miRDB_database_and_microT-CDS_database_and_differentially_expressed_genes_between_22_weeks_and_6_weeks
Caption: Table S2. List of predicted target genes of miR-29b-1-5p (miRDB database and microT-CDS database) and differentially expressed genes between 22 wk and 6 wk
Genes (425): OSBPL6 CFAP210 MXD4 BACH1 GNPDA1 LDHA ITGB3BP CHD2 ANKRD9 GXYLT2 CORO1C PLPPR2 IGF2BP2 THBS2 KCNC2 CNOT9 CCN5 SCRG1 LCOR BTN1A1 JAML HTR1B ASPNAT FAN1 FOXK2 PGPEP1L ZNF648 ANGPTL5 CLPX RAB1A GSG1L TCF12 YTHDC2 SOX12 ANKFY1 FAM149B1 DMAC2L DENND1B RB1CC1 DTWD2 PASD1 VCAM1 AGO4 SHANK2 PDE11A DHRS3 ETV4 TMEM98 SNX30 PAG1 JARID2 THYN1 ARHGEF4 SLC28A2 LARGE1 CXXC5 CCSER1 COL27A1 ZZZ3 DPH5 WDR43 PHF21A EEA1 LRP11 BCL11A WDR4 PLPPR4 IDS KAT6B TBL1X TENT4B VAT1 HAPLN1 FAR2 SYNJ2BP STXBP5 KCNK16 NISCH WTIP HSD17B2 PTGS2 KSR1 GDPD5 CNRIP1 MCAT GPR20 TP53INP2 TRUB2 ANO6 FOXO1 MAP3K13 RIMS2 HIF1A HNMT ARL13B CASTOR2 ZFPM2 GRID1 PDIK1L PHLPP1 EIF4ENIF1 SIRT1 METTL23 UBTD2 PLPP7 ZNF512 KPNA3 AEBP2 STAG1 GATAD2A CREB1 GJC1 RIOK3 EPHA8 DGUOK FGD3 ARFGAP2 USP12 TTI2 SMYD3 FREM3 ITPK1 JAZF1 PCIF1 GPR12 L3MBTL3 FAM107B RIMS4 REEP1 SSBP2 MIER3 TSPAN2 HGSNAT ITPKA NUP210 NCOA5 STRN PAPPA DIO2 HTR1F BRD3 DNAJC21 RPRD1B RWDD2A GDAP1 CDC42 TMPRSS3 MAPK6 LPP ARID3B CBX1 HSPA14 FHL3 CLRN2 CDS1 THRB SOX5 CNOT6 BAZ1B KCNMA1 THAP1 REM1 GPR171 AGO1 PPP2R2C VPS26A EBF1 GTPBP1 CMA1 GLCCI1 TOM1L2 NPC1 PTPN2 SLC46A1 MAPRE1 ANKMY2 RBIS SKA2 ZDHHC8 SLC7A14 FEM1C ENTPD5 RAB39B PLA2R1 ILDR1 VANGL1 LYPLA1 ADGRF5 UBE2F CLEC3B FARP2 SOS2 SNN RAD51B SUV39H2 WFIKKN2 CHFR NFIB XKR4 PUM1 PSD CACNA2D1 PANK4 FAM78A MAEL VWC2L TMEM47 NBEAL1 F2RL2 WDR26 KLHL41 FER DCAKD VIM SMAD9 LSP1 SYNGR1 USP50 CLASP2 TRPC7 BIRC2 KDELR2 ANKRD28 SERPINH1 PCGF3 PON2 CNTRL APH1A ADAMTS12 CLIP1 ING5 RNF43 VCL CNPPD1 RD3 GALNT5 HIPK3 MAP7 CDV3 GPR35 LSM14A MYPN PPM1A FBXO7 MANSC4 TSPAN4 ACO2 ADAM28 KLHL31 PPP2R3A TENM2 TP63 MON2 CLEC16A PCMTD1 SNCAIP TJP1 ERBB4 BPTF CAPN10 SELENOF TBX5 KCTD4 KDM8 LRRC19 FUT9 RETREG3 WWTR1 ARHGAP40 AFF1 EDNRB PPARGC1A PIAS2 TLCD3A AGO3 FABP5 ANKRD44 CD99L2 KNL1 PUDP CEP350 TNC DIPK1B AK6 ACVR2A SLC7A5 AJAP1 DOCK3 FAM162B LIN9 XKR6 HS3ST3B1 SYT12 TNFRSF13B ARL4A DCDC2 SLC4A8 LSM14B SHROOM2 NOVA1 AHCYL2 SNAP25 KDM5A WWC1 FERMT2 TMTC4 RNF130 MAP3K9 UQCC1 TGOLN2 AMER2 MYO3B BTG2 TMEM132C SLC2A6 LOXHD1 RASSF2 HNRNPDL PFKM VGLL3 TMEM42 NALF1 TMEM164 MTA3 DCUN1D2 ZDHHC23 TOX LRP3 TRAM2 VDAC2 DENND11 PAN3 TRABD2B SIM1 SIK3 NSMF P4HA2 IGDCC3 GPR19 CFAP92 KIF15 KMT5B GPHN MIF4GD DCP1A RAD51AP1 IQSEC1 GPAT3 CLYBL RELN SNCB PLXNC1 ACCSL RNF38 SMARCD3 WFDC2 GSTZ1 IRAK4 TAF4B MTF2 COQ7 MXI1 TENT4A MAST4 JMJD6 MCU SPI1 PTP4A2 AFAP1 MTHFD2 GNG10 JAM3 PPP2R2A ZRANB1 KLF11 HMGXB4 PPP6R3 PLN PANX2 TMEM11 PLEKHD1 STAP1 ADAMTS5 PPP1R9A KANK1 RNF4 SLC7A10 TERB2 HPS3 ZNF704 CADM1 TNFRSF11A MASP1 GPD1L CSGALNACT2 EXOC1L LYPLA2 CRHBP GUSB MAPK12 PODN SOAT1 MBTD1 KLF12 CCT6A GATB FAT1 STIM2 PDE7B ARHGAP24 SMURF1 CERK LRRTM2 GHRH NAV3 KIF13A RECK RASGEF1A MMUT SH3GL1 DACH1 DESI2 PTGER4 UBE2H NEUROD1

Column: mmc4.xlsx-Sheet1-Unnamed_1
Caption: Table S2. List of predicted target genes of miR-29b-1-5p (miRDB database and microT-CDS database) and differentially expressed genes between 22 wk and 6 wk
Genes (96): ANO6 SLC2A12 JMJD1C TJP1 ARGLU1 WWC1 CHERP CADM1 ETFDH PANX2 RETREG3 ATAD2B DACH1 NEU3 CIDEA AK6 MAOB RIMS2 ARFGAP2 ARHGAP40 MPST THYN1 PROK2 SERPINH1 MYBPC1 PIGQ NOTCH2 NIPAL1 NMB TCF12 NCOA2 LIMCH1 AQP1 MIF4GD PUM1 CDK8 VPS26A NADK LDHA SNX7 KPNA3 CST3 ITGB3BP ZRANB1 TRANK1 CARF RASSF2 SLC26A7 CASP3 NUP50 GCM1 VEGFC ELOVL4 KMT2C NAA15 SOX9 TMEM47 BTG2 NETO1 NBEA KCNJ15 FAT1 ANKRD9 PUM2 CNRIP1 ARID2 GINS4 CRTAM JMJD6 BEND5 LIN9 ASXL2 MID1 GLCCI1 TSPAN4 NUP210 DMD CA8 PRDM5 AGO3 SHISA5 CD200 RAB35 NBEAL1 PISD STAG2 TGFB2 KNL1 ATG3 NDUFA8 ACO2 MYPN ANGPTL5 TBX5 MTURN MAP7

Column: mmc4.xlsx-Sheet1-Unnamed_3
Caption: Table S2. List of predicted target genes of miR-29b-1-5p (miRDB database and microT-CDS database) and differentially expressed genes between 22 wk and 6 wk
Genes (446): MSC PENK PPP1R27 ANKRD9 CDC45 CNR1 DYNLL2 NT5DC1 MLF1 HADHB DUSP26 SYPL1 NRIP1 DDT CEBPB MT-ND1 NEMF PARP16 THSD7B XPA GSC KLF10 GINS4 EXO1 PPP1CC HS1BP3 GTF2IRD1 TOP2A ADAMTS7 DECR1 SARDH DTWD1 LTBP1 RHPN1 ACE AURKA RACGAP1 FXYD6 PLK1 HADHA PITPNM3 CDH1 CA9 PAMR1 FGFR1 PDK4 KCTD20 HSPB3 PTTG1 CISH HSPA8 MUSTN1 BRCA1 CHCHD10 ASB4 PKIA TOB1 ASB2 MRPL10 PPP1R36 SFRP2 COL28A1 CHIA SMPD1 TLL2 IGF2BP3 PTP4A3 PDE10A RBP7 ZP1 GLUL RGS8 GPX2 MTURN SPON2 CDCA7 KCNN3 LGALS2 FAAH ASCC1 PRELP SESN1 INSIG1 CAPN13 PLVAP CKAP2 ACSL1 RRM2 PCYOX1 KLF15 LRRC2 TBC1D19 MT-ND6 DNA2 F13A1 MYOC PHEX FLT1 PROCA1 XIRP1 GIPC2 HNRNPH3 SLC30A10 SPON1 MBP NCAPH CENPF PIGR ABCB6 NUF2 HSP90AA1 FKBP1B CDC42EP3 RGN LCAT S100A4 AKAP7 SCRN3 MYMK CEP170B COL1A2 CHRND OLFML2B TLR5 TUBB4B BCAT1 JPH2 BUB1B THBS2 ELF3 ELOVL1 TSPAN1 CHURC1 HOMER3 PLEKHG1 SRSF3 SEC61G EIF4EBP1 PIK3R6 SBK2 AKTIP NUSAP1 CUL5 MGLL RFK CLIC5 IGF2BP1 QPCT MCM2 EGR1 HSPB1 FHIP1A RXFP3 THY1 APOB SOBP HNF4G SLC16A1 TTYH2 CDHR2 UBE2D1 SLC27A1 GLS TMOD1 TNC MYBL2 NAP1L4 IQUB KLF11 TLN2 NELL2 ACTC1 TAF13 SLC41A3 FAM78A ADAMTS12 ATP6V0D2 ANGPTL4 PSMA5 GATM KIAA1671 HSPA5 SYT14 BEND3 BCL2L14 SH3BP5 AMPD1 XBP1 FGF1 CCN2 EPB41L3 FREM2 YWHAG EGFL6 SLC35F6 COL20A1 UACA ELN UGT8 FGF18 MRAS KIF4A KIAA0232 SLC6A19 PTDSS2 PLS1 PLB1 TAGLN ZBTB18 SMC2 JCHAIN CHAC1 MZB1 MARCO MEGF10 SLC25A29 CDHR5 SLC35D1 NUP43 NUP205 HSPB8 KIF23 DNAJC6 DNAJB4 MUC13 REEP6 MMEL1 ANKRD2 SLC9A3 LAPTM4B PI15 RALY DSCC1 LRRC17 ACAD9 SERPINF1 CDK1 KL THRSP DENND2C DYRK2 VCL MB PXDNL CRISPLD2 DPP7 MAP6 UTP4 MYOG TRAF4 LSM10 PTPRF ABCG1 SLC7A5 DMGDH RBM47 COL3A1 NXNL1 AQP4 DUSP1 FGF16 GABRD SLC25A17 ZFAND2A PLIN1 ALB KY NOS1 NCAPG2 ORC1 HSPA4 NOB1 PDP1 MIEF2 ASPM DIPK1A MYO1A PJVK MKNK2 PERM1 TMEM63C NAPEPLD CIT CDH17 PPM1K RASD1 RNASET2 HJURP AGXT2 ADAMTS20 KAZALD1 ST8SIA6 SLC25A30 SPSB1 MKI67 MT4 BUB1 BCL6 SAMD4A ORMDL1 FRAS1 CKS1B DSP TSPAN8 LCT HSPB7 AGPAT2 GSTA3 NEK2 MT-ND5 PLA2R1 FZD2 MTHFD2 SLC2A12 PIK3IP1 POLB CA12 HSPH1 TIPE3 KIF15 GFM1 ECT2 ISCU HACD1 FHL3 EMILIN2 DNAJA1 LMCD1 CCNB3 PPP1R3C C1QTNF2 PLA2G2E JMJD6 ECRG4 DGAT2 KPNA2 GAMT AKR1D1 GIP UBE2C KLHDC3 MYO7B SLC25A25 GZMA CKMT2 ANLN CPT1A KLHL34 PGM5 NCAPG SELENOK ONECUT3 FABP6 CCDC180 CPE FHL2 PPDPF STXBP5L NDE1 CHMP6 CPZ ARHGAP28 NDC80 CILP2 ULK2 TIGAR TTLL4 LIMS1 MGP MT-ND2 ETNPPL STBD1 ADA DNAJA4 GADD45B ADAMTSL2 MFN2 MMP16 ST3GAL4 BCHE KLHL25 KLHL40 COX7C AMD1 ASNS LRRC4C MATN2 MEP1A PFKFB3 FBN3 KIF18A PLXNA4 EDNRB ASB1 ITPR3 CDC20 CENPE DCTD EGF DIAPH3 MYBPC3 PAQR7 LACTBL1 TENT5C MT-ND4 KCNE3 TRPM5 TARDBP SPARC FREM1 FSD1L FNDC1 WNK2 KNL1 MSTN PODN NAMPT SEMA3A BBS5 PDGFD CIP2A HS3ST5 BMP7 B2M HDAC9 SELP CYP2R1 PI16 CCNB2 SLC44A3 MCAT BICD2 KIF20A GABRA1 IL13RA2 CDCA8 PNPLA2 MASTL TRNT1 ZNF365 RNF207 AADAT TRPC3 GTSE1 GNA12 XDH

Column: mmc5.xlsx-Sheet1-Table_S3_The_expression_profile_of_the_38_common_target_genes_of_miR-29b-1-5p_and_miR-29b-1-5p_in_the_breast_muscle_tissue_of_Gushi_chickens_at_22_weeks_and_6_weeks
Caption: Table S3. The expression profile of the 38 common target genes of miR-29b-1-5p and miR-29b-1-5p in the breast muscle tissue of Gushi chickens at 22 wk and 6 wk
Genes (37): TJP1 TBX5 LIN9 ANO6 AK6 ARHGAP40 CADM1 NUP210 ZRANB1 CNRIP1 TSPAN4 SERPINH1 ANKRD9 MIF4GD NBEAL1 TCF12 ARFGAP2 ACO2 FAT1 THYN1 VPS26A ANGPTL5 RIMS2 RASSF2 MAP7 GLCCI1 WWC1 KPNA3 ITGB3BP MYPN JMJD6 TMEM47 LDHA AGO3 PUM1 DACH1 PANX2
